Gene lists read by software from the paper's tables and supplementary files (Rummagene). Names were converted to human gene symbols, whatever the organism studied; row order is not kept.

Genes (1003): MYORG, CXCL8, CRTAC1, HSH2D, IMMP1L, PLK3, OXTR, VNN1, ZEB2, AUTS2, FADS3, LMBR1, GOLT1A, SNAI2, SPIN2B, ACP3, GSE1, SBK1, MRFAP1L1, MCM4, GBP2, E2F2, AKAP5, MT1X, SFR1, ASIC2, CDK5R2, TPRA1, PTGER2, POLE2, RSPO1, CYP1B1, ZFP36L1, NOVA2, LBH, TRAPPC6B, SEMA6B, MAK, RDM1, PLCH2, SEMA4B, ALDH4A1, PTPRN2, SHANK3, SUSD5, VDR, JAKMIP1, MEAK7, ST3GAL4, EBI3, POP5, FAM149A, SPC25, AREL1, NEBL, CIBAR2, EFCAB10, DEFB1, PISD, HYOU1, LY6K, CXCL10, TAF1D, PTPN18, MARCHF3, PDLIM7, PLA2G6, CHST1, XAF1, ZSWIM4, RGMA, HPGD, FKBP9, BDKRB2, CYTH4, CENPV, PDE7B, NGFR, CD22, FAM86B2, SYT5, SETD9, SH2D6, CRMP1, RAB38, PTTG1IP, FST, POLE, TM4SF4, H2BC5, FGL1, DSCAML1, ARHGEF4, CCL3, GPR3, FGFBP1, COXFA4L3, NEMP2, RAMAC, KCNC3, NFKBIZ, MAMLD1, DPYD, MMP10, FOLR1, HMGA1, CITED4, LRRC10B, G0S2, RESF1, RGS9, ELP6, SLC43A1, ZWINT, MUC5AC, TIPE3, LCP1, PITPNC1, SQOR, PLIN2, HLA-A, IFI6, TMT1A, IFIT2, KCNJ2, IL1RAP, MCM3, MGAM, BCAS1, SP6, PLD5, IL1A, UGT2B11, IL17RC, INSYN2A, BATF2, NFATC2, AKR1B10, CFAP91, TRABD2A, CSF3, GPC2, KIF20A, GCLM, BCL2A1, CCDC71L, DHRS9, CTDP1, ENC1, SH3GL3, STC1, BLTP2, ZMYND10, HELZ2, NECTIN4, S100A9, TPBGL, SNX12, MT-CYB, SERINC2, INHBA, EGFR, MSANTD3, LIPT1, FRMD4A, MESP2, RNF19B, CPPED1, CENPE, CLDND2, MARCHF4, ALDH1A3, DUSP5, JUNB, DEPDC1B, CXCL2, ADAMTS2, WTAP, EMB, CXCL1, HFE, SNRPD2, CALY, COMP, KDM7A, RFC3, CPA4, SQSTM1, C11orf96, CD82, DGAT2, DQX1, EOMES, TNFRSF9, ZNF609, PCDHB6, NMNAT2, LXN, TLR3, IFI27, PPM1J, MT-ND6, ABCA1, HDAC1, PNP, CACNG6, TMEM97, SERPINB7, TMEM140, EFNB1, PNPO, GCOM1, CCL20, RHCG, SRP14, RAD51, C5, CCNF, PDZK1, STC2, NUP107, PDGFA, PCOLCE2, RSAD2, ASB4, VAV3, ATP5F1B, HCAR3, ANGPT1, TLNRD1, XDH, CES3, GEM, EBF1, PCDH1, LMTK1, NAV3, SCFD2, TYMP, HAL, RAB4B, SLC6A8, SGK1, DNM2, PTBP2, B4GALT4, HPCAL1, NIPSNAP1, AMBP, BIK, ARRDC3, CSF2, HLA-B, ANAPC13, RIN1, PDAP1, KLHL21, GIMAP2, EID3, SPOP, PXMP2, DCDC2, GDF15, THEMIS2, CIAPIN1, KCNV1, APMAP, ACLY, ANKRD24, KCNQ3, OLR1, E2F8, KIF20B, TMPRSS3, F3, EN2, CDC45, GFRA2, SPOCK1, SAMD13, UCN, MTUS1, MYEOV, RICTOR, MIOX, BEX4, LMLN, PTGES, SFXN1, GLIPR1, NEURL3, DESI2, TESK2, AMDHD2, CNOT6, YPEL3, FFAR2, DIRAS1, HGD, CRHR1, H2AC18, TAF2, FOXM1, LOX, KLF11, GPR4, SLC7A5, NOTUM, PSD4, SEMA6A, FEZ1, MRPL51, DUSP14, MLEC, CLSPN, TANC2, SSTR2, ARHGEF9, KDM6B, JKAMP, ZNF789, SEPTIN3, NPPC, ZNF852, GBP4, DNER, SIPA1L2, SCNN1A, MEIS2, ZNF543, RASL12, CRISPLD2, SNX21, CDCP1, GPX2, PCDHAC2, CDC6, MTMR10, C3orf52, FBXO43, NEFL, CLHC1, CACNA1A, RBMS1, H1-2, ZFHX2, FGFR2, CREG2, PTPA, ARID3B, B3GNT5, RAB14, NTN1, TMEM171, RASSF9, NCALD, DUSP19, DEGS1, FCHO2, B4GALT6, SLC40A1, MEPCE, OPTN, RPS28, ARRDC4, YWHAB, TNFAIP6, PADI1, WWTR1, HSD11B1, GEN1, SLC25A35, ZHX2, DIAPH3, CST1, CCNA1, IFNLR1, ABLIM3, NTN5, PHLDB3, SLC6A9, LASP1, GAB3, NCCRP1, CTSD, PON3, ITGAE, CREB3L3, IGFBP1, IL31RA, CFAP57, INSL4, ISG15, SIN3B, FANCD2, IFT88, IFI44, ZNF552, PI3, KRT4, ACVRL1, HIPK2, SLC25A37, COPZ2, PTTG2, PROX1, PGF, TCF19, SLC7A7, CIMAP3, C1QTNF1, HACD2, ROR2, GOSR1, DARS2, APOL1, CLMB, ZCCHC3, CHD7, ACHE, ADGRF4, SCN4A, GJB3, VPS37B, DPF1, POC1B-GALNT4, PSKH1, LMBR1L, PRR29, AMT, FGG, ANXA13, RNF43, PACSIN1, SLPI, SERPINB3, VTN, ADAMTS1, HAS3, OTUB2, TMEM38A, PSAT1, FES, PPP1R3B, LMO2, H2AC25, CHST2, CLDN2, PITPNB, NDRG4, CALB2, GSS, ACACA, SGK2, SOD2, UBE2S, IGFN1, LCN2, MAST1, PDE5A, ALOX5, SYT2, MCL1, MEFV, SMC1A, HBS1L, CA9, CBX5, BACH1, ADORA2A, FOSL1, BMF, HSD17B10, FADS2, AP1M2, OCRL, CCN5, PXN, ARMCX1, MYOF, DRAXIN, RAMACL, ZNF616, MAPK6, SMOX, ADGRE1, KIF14, PML, CELSR2, PLIN4, AMPD3, USH1G, OSCP1, MSANTD3-TMEFF1, NPTXR, ABL1, WDR4, HABP2, MEGF6, ONECUT1, SERPINA6, HOXC10, MARVELD2, MRAP2, AQP11, PDE2A, ARL2BP, APOBEC3H, HERC5, SCN4B, FSTL4, ATG2A, RRAD, KRTAP3-1, ALG14, CD55, ASPM, ALOXE3, ATF3, LAT2, ANXA6, LAMP3, COL15A1, IQCN, DNAAF11, FKBP5, GMPR2, C11orf86, FOXA3, RUBCN, AGMAT, ANTXR2, SMC2, KATNAL1, SLC39A8, ALDH1A1, ADGRB1, TMEM86A, PTK6, F2RL2, IDI1, HLA-C, SESN1, TRAPPC4, CLMP, ABCA4, GALNT7, ZFP3, TOMM34, CCL5, ICOSLG, EGFL8, SEC14L2, FOXA1, DIO2, PRORP, ICAM1, AVEN, CCDC25, DNMT3B, CASZ1, DRD1, REEP5, DCP1B, DNAH17, GJA3, MICB, DLL1, GJD3, PCBP4, RAB3IL1, DHCR24, BARX1, CFI, CTDSP1, UNC13B, PBK, NPAS1, PROCA1, SAMD9L, SYT11, ANPEP, ATP6V1E1, PTPRR, MRS2, MLH1, TSPAN13, HCAR2, ADRB2, ADM2, ERLIN1, NR1H3, PGM2L1, SLC61A1, MAGT1, GINS2, ZNF426, KHK, AOX1, UGT1A1, NLRP2, NFKBIA, REX1BD, C4orf46, ASS1, EHD3, NKX3-1, BTG2, CTXN1, ZNF385A, ZC3H12A, SKP2, PTX3, EPHB3, RFC1, HPCAL4, RUNX1, ARID3C, KIF21B, PLAG1, TINCR, LRGUK, SAMD9, GCDH, CA12, HMGB1, MT-ATP6, MROH2A, LIPH, DCDC2C, SLC16A6, STS, SETD7, CENPK, DCST2, ALPK2, PRDM4, ZYX, LOXL2, SPEF1, RAB26, PRKAR2A, EDN2, PDZD4, MLKL, ZCCHC2, GAD1, TNFSF15, LRP1, MATK, CEBPD, DHFR, C21orf58, PCDHA1, CREB5, TMEM158, GRIN3B, RRAGD, TTYH2, RASGRF1, NGRN, ACTR2, CD5L, NKD2, PRDM8, QRICH2, ITSN1, MTFR2, KRT23, TUBA1B, CMPK2, BOLA3, DTX1, CPM, TRIM36, SLC37A1, DMC1, CHST11, BCAR1, BAIAP3, SH2B3, H2BC11, FXYD7, NFKB2, SLC35A4, GPAT3, LAMC2, APOL3, ADRB1, ZC4H2, PMF1, KLK10, E2F1, H2BC21, LRRC73, MICAL2, FYN, LRP4, COX6B1, RAD51D, LRRC57, DMBX1, HNF1A, MDC1, CA2, IKBKE, JUN, CHCHD5, NTS, BIRC5, CFB, CCDC92B, WARS1, SCD, TFF1, GRM4, KIF1A, SLC35B4, MAP2K6, TMEM150A, TSNAXIP1, GPR153, SUCNR1, MAFB, DNAI3, GABRD, RORA, TIMELESS, FLVCR1, HMGCLL1, SFXN2, MYL9, ITIH4, APOH, CORO2B, RIMS4, CCDC157, MUC13, NOD2, PMF1-BGLAP, ZNF581, FAM3C, SPOCD1, RPL13A, LZTFL1, NDC1, SGPL1, NGF, NELL2, NNMT, SNRNP25, NKX2-5, SPNS2, AGL, SBK3, ARSB, KCTD10, CDH17, IL4I1, UCP2, ZNF697, IL32, SPC24, ITGB2, CDH2, CHRM4, GNB1, ORM1, OLAH, WIPF3, HCN4, EIF2B3, NSG1, TMEM87B, ITPR1, BEX2, PCSK9, FLOT2, BUB1B-PAK6, KLHL3, SS18L2, ANKRD40, ARG2, SFRP4, HADH, CYB561A3, BBOF1, SERPING1, HLA-DMB, SPDEF, ITGA11, MKI67, UAP1L1, MCTP1, ZNF880, AGR2, INCENP, SAA2, FLRT1, CTH, PGD, ELL2, SCARA3, FBXO32, XYLT1, PLAU, SERPINE2, SP140L, PLEK2, RET, MT1F, PID1, FOXO3, LYPD3, TM4SF20, RAC2, QPRT, DTYMK, HMGN1, LAMB3, GBP5, CD68, DHX58, POLD3, AP5Z1, EVI2B, RSPH1, MICU1, THBS1, TSG101, LSR, CARD16, HLA-F, GFPT2, GIP, ARPP19, BCL2L15, PTAFR, MT-CO2, PNRC2, PDP1, ARHGAP11A, VAT1, GPR156, CCND2, UNC5CL, MTMR4, IL1B, ADPRHL1, GINS1, TMEM121B, TGFBR3, KNTC1, CXCL3, THSD7A, PBLD, CD274, MPV17L2, DHRS4, TDRP, SLC22A3, KCNJ4, BCL7A, ALDH3A1, THBD, MT2A, CSGALNACT2, DDO, ELK3, LRRC75A, NCAPD3, RAD51AP1, TMEM106A, CAVIN2, PDCD1LG2, MARVELD1, MT-CO3, IL6, PLXDC1, IDH3A, AASDHPPT, PAX7, ANKRD1, CIDEC, FAM171A2, NPY4R, PDIK1L, SHC2, TCN1, IRF4, SEMA7A, GLP2R, RRM2, USH1C, H2AZ1, GLDC, ITGA2, MAP9, MT-ND2, HIPK1, IFIH1, MEX3A, SLC23A1, MAMSTR, ASB2, IGFLR1, PTGS2, ZNF177, TMEM132A, BBC3, RENBP, SFN, SIX3, SDR16C5, TPRG1L, SBSN, TUBB2A, KCNK3, UBAP2, CEACAM1, SERPINE1, RELB, TREM1, LRG1, IRAK2, MX2, SELENBP1, CCBE1, SBNO2, MXI1, PTPRU, PEAR1, CCDC198, PLEKHO1, PRADC1, C3, DOK4, DNAAF1, NUTM2D, TMCC3, MIS18A, TWIST1, SLC6A14, CLEC2B, TXNIP, METRNL, INS-IGF2, SLC52A1, LZTS3, SLC8A2, STING1, PLEKHA5, FGB, PABIR2, IFIT3, DAAM1, NIPAL4, ATAD2, SLC6A15, MCM6, L1CAM, GPR137B, NMI, DNAJB5, CLEC4E, FA2H, PRR15, DHRS2, HK2, SERINC5, KCTD9, ADAMTS12, NKX2-8, FGA, INSYN2B, ASTN2, TLR2, PCNX2, DLL4, N4BP3, GRIP2, ARVCF, BHLHE41, PCSK6, MCC, ZMYM4, TBXAS1, VGF, TRANK1, DMRTA1, TBX18, ARHGAP18, THAP12, SLC24A4, TBC1D5, FIS1, SATB1, ITPR3, SCN5A, COL6A2, LDB3, HES2, TOMM5
Column: mmc1.xls-sheet2-Supplementary_Table_S2_mRNAs_increased_abundance_2-fold_in_SNHG17_knockdown_A549_cells
Caption: upregulated while 581 protein-coding genes were downregulated (p < 0.05; data are available in **Table S2**)  Document S1. Tables S1 and S2

Paper: PMC6630039
